Paper: PMC8008734
Gene lists read by software from the paper's tables and supplementary files (Rummagene). Names were converted to human gene symbols, whatever the organism studied; row order is not kept.

Column: main.nxml--Nearest_gene
Caption: variants, conditional analyses identified six loci independently associated with CIN3 or invasive cervical cancer (**table**)  Results from logistic models predicting CIN3 or invasive cervical cancer case-control status from each single-nucleotide polymorphismPAX8CLPTM1LHLA-BMICAHLA-DQA1HLA-DQB1TTC34ACACB
Genes (8): ACACB, CLPTM1L, HLA-B, HLA-DQA1, HLA-DQB1, MICA, PAX8, TTC34
